Paper: PMC10948396
Gene lists read by software from the paper's tables and supplementary files (Rummagene). Names were converted to human gene symbols, whatever the organism studied; row order is not kept.

Column: Table_1.xlsx-ST3-Unnamed_1
Genes (16): CXCL9, HGF, VEGFA, CXCL10, IL13, CSF1, IL17A, CCL2, KITLG, CCL4, IL18, IL10, IL5, MIF, IL7, CCL27

Column: Table_1.xlsx-ST9-Reverse_MR_analysis-id_outcome; Table_1.xlsx-ST9-Reverse_MR_analysis-outcome
Genes (25): IL9, CSF1, VEGFA, IL5, CSF3, IL13, KITLG, IL17A, CCL27, CCL2, CCL5, IL10, MIF, IL6, IL18, CXCL9, CXCL8, IL4, IL16, CCL7, HGF, IL2, IL7, TNFSF10, CXCL1
